Paper: PMC6753626
Gene lists read by software from the paper's tables and supplementary files (Rummagene). Names were converted to human gene symbols, whatever the organism studied; row order is not kept.

Column: Data_Sheet_1.docx-0-Unnamed_1
Caption: homozygous deletions in IKZF1 (22%) and CDKN2A/B (22%) followed by PAX5 (19%) (Figure 2A, **Supplementary Table S1**)  Click here for additional data file
Genes (54): ABL1, ADD3, BTG1, BTLA, CASP8AP2, CD200, CD44, CDKN2A, CDKN2B, CREBBP, CRLF2, CSF2RA, CTCF, DMD, EBF1, EPHA1, ERG, ETV6, EZH2, FHIT, IGLL1, IKZF1, IKZF2, IKZF3, IL3RA, JAK2, LEF1, LMO1, LMO2, MLLT3, MTAP, MYB, NF1, NOTCH1, NR3C1, NR3C2, NUP214, P2RY8, PAX5, PDGFRB, PHF6, PTEN, PTPN2, RAG2, RB1, RUNX1, SPRED1, STIL, SUZ12, TAL1, TBL1XR1, TOX, TP53, VPREB1

Column: Data_Sheet_1.docx-1-CNAs_Gene_Deletions
Caption: homozygous deletions in IKZF1 (22%) and CDKN2A/B (22%) followed by PAX5 (19%) (Figure 2A, **Supplementary Table S1**)  Click here for additional data file
Genes (5): CASP8AP2, CTCF, ETV6, IKZF1, RAG2

Column: Data_Sheet_1.docx-2-
Caption: homozygous deletions in IKZF1 (22%) and CDKN2A/B (22%) followed by PAX5 (19%) (Figure 2A, **Supplementary Table S1**)  Click here for additional data file
Genes (29): ABL1, BTG1, CASP8AP2, CD44, CDKN2A, CDKN2B, CRLF2, CSF2RA, EBF1, ERG, ETV6, EZH2, IKZF1, IL3RA, JAK2, LEF1, MLLT3, MTAP, NF1, NUP214, P2RY8, PAX5, PHF6, PTEN, RB1, RUNX1, STIL, SUZ12, TAL1
